Paper: PMC9929559 (part 5 of 6)
Source: Rummagene, which extracts columns of genes from supplementary tables. Genes are given as human symbols even where the study used another organism, and not in the table's order.

Column: NIHMS1870531-supplement-10.xlsx-Young_IPA_Output-Unnamed_39
Caption: housekeeping genes, including Gapdh and Rplp0, were significantly more variable with age across tissues (**Table S8**)
Genes (7): PIK3C3, RASD2, RND1, RRAS2, RTN4R, TCF4, TUBA8

Column: NIHMS1870531-supplement-10.xlsx-Young_IPA_Output-Unnamed_40
Caption: housekeeping genes, including Gapdh and Rplp0, were significantly more variable with age across tissues (**Table S8**)
Genes (7): PIK3R1, RELA, RND2, SEMA3B, SHC2, TCF7L2, TUBB2A

Column: NIHMS1870531-supplement-10.xlsx-Young_IPA_Output-Unnamed_41
Caption: housekeeping genes, including Gapdh and Rplp0, were significantly more variable with age across tissues (**Table S8**)
Genes (7): PRKCE, RELB, RRAS2, SEMA4C, TCF3, TGFB1, VEGFC

Column: NIHMS1870531-supplement-10.xlsx-Young_IPA_Output-Unnamed_42
Caption: housekeeping genes, including Gapdh and Rplp0, were significantly more variable with age across tissues (**Table S8**)
Genes (6): PRKG1, RGS2, TCF3, TCF4, THBS1, TUBA1A

Column: NIHMS1870531-supplement-10.xlsx-Young_IPA_Output-Unnamed_43
Caption: housekeeping genes, including Gapdh and Rplp0, were significantly more variable with age across tissues (**Table S8**)
Genes (6): RASD2, RRAS2, TCF4, TGFB1, TP53, TUBA8

Column: NIHMS1870531-supplement-10.xlsx-Young_IPA_Output-Unnamed_44
Caption: housekeeping genes, including Gapdh and Rplp0, were significantly more variable with age across tissues (**Table S8**)
Genes (6): RCAN1, S1PR4, TCF7L2, TP53, TUBB2A, WWTR1

Column: NIHMS1870531-supplement-10.xlsx-Aged_IPA_Output-Unnamed_4
Caption: housekeeping genes, including Gapdh and Rplp0, were significantly more variable with age across tissues (**Table S8**)
Genes (138): ABCB1, ABCB8, ABCC1, ABHD6, ABL1, ABLIM2, ACER2, ACKR3, ACOT11, ACP6, ACSL3, ACTB, ACTC1, ACTN2, ADAMTS4, ADCYAP1R1, ADH1C, ADORA1, AHNAK, AKAP5, ALDH1A1, ALG8, AMD1, ANK1, ANXA5, AP1M1, APH1B, APLN, AQP8, ARHGAP1, ATP6V0E2, AVPR1A, BAG3, BAIAP2, BCL2L1, BHLHE40, BMAL1, BMP6, BRF2, BUB3, CCN1, CCN2, CDH19, CDK14, CDK2, CDK4, CDK7, CDKN1A, CEBPB, CES1, CHD4, CHPF2, CHST15, CLOCK, CMPK2, CNTFR, COL15A1, COL1A1, COL6A3, CREB1, CTLA4, CXCR4, CYGB, DDIT4, DDX39B, DGAT2, DHRS11, DHRS3, DIO2, DLG2, DNAJA1, DPYSL3, DUSP10, DVL1, DYRK1B, EARS2, EEF2K, EFTUD2, EGR1, EIF3A, ELAVL1, EPHA2, EPHB3, ERRFI1, ETS1, FADD, FDFT1, FGF1, FLT1, FMO1, FNTB, FYN, GABRA3, GALM, GLUL, GNB1, GSTA3, GSTP1, GUCY1A1, HEXD, HLCS, HNRNPD, HSPG2, IL15RA, IL2RA, INPP5B, ITGA6, ITGB5, JARID2, KIT, KPNA2, LRRC8B, MAP3K6, MAPK10, MAPK12, MICAL1, MRAS, MTHFD1L, NMRK2, NOS2, NUB1, OGG1, PDE7A, PDIA3, PIK3R1, PIP5K1B, POR, PPAT, PPP2R5A, PRKCE, PTGFR, RELA, SERPINE1, SRD5A3, SRM, THBD, UCP2, XDH

Column: NIHMS1870531-supplement-10.xlsx-Aged_IPA_Output-Unnamed_5
Caption: housekeeping genes, including Gapdh and Rplp0, were significantly more variable with age across tissues (**Table S8**)
Genes (133): ABCC1, ABLIM2, ABLIM3, ACSL3, ACTB, ACTC1, ADAMTS5, ADCYAP1R1, ADH1C, AKAP5, ALDH1A1, APH1B, APLNR, ARHGEF19, ARID2, BAIAP2, BCL2L1, BMAL1, BMP6, CCN1, CCN2, CDK17, CDK2, CDK4, CDK7, CDKN1A, CEBPB, CEBPG, CENPA, CES1, CHD4, CHST15, CLDN12, CLOCK, COL15A1, COL1A1, COL3A1, CPLX2, CREB1, CRHR2, CTLA4, CTPS1, CTSK, CXCR4, CYGB, DHRS11, DHRS3, DIO2, DNA2, DNAJB1, DNMT1, DOK4, DPYSL3, DTX4, DUSP10, DVL1, EFTUD2, EGR1, EIF3A, EIF3C, ELK3, ENDOU, EPHA2, EPHB3, ETS1, FADD, FDFT1, FGF1, FGF16, FGFR3, FLT1, FMO2, FYN, FZD3, GABRA3, GLUL, GNB1, GNB4, GSTA3, GSTP1, GTF2B, GUCY1A1, HSPA8, HSPD1, IL15RA, IL2RA, INPP5B, ITGA1, ITGB6, KCNH2, KDR, LDLR, LPAR4, LRRC8E, LSM11, MAP1B, MAP3K6, MAPK10, MAPK12, MMP14, MRAS, NMRK2, NOS2, NOS3, NR2F2, NRG4, PAK4, PDE9A, PDGFD, PDIA3, PIK3R1, PLCB3, POLE, POR, PPP1R14C, PPP2R5A, PPT1, PRKCE, PTPA, PXYLP1, RARB, RASD2, RELA, RELB, RPS6KA5, SLC27A1, SNCAIP, SQSTM1, SRM, SYNJ2, TBXA2R, THBD, VARS2

Column: NIHMS1870531-supplement-10.xlsx-Aged_IPA_Output-Unnamed_6
Caption: housekeeping genes, including Gapdh and Rplp0, were significantly more variable with age across tissues (**Table S8**)
Genes (121): ABLIM3, ACTC1, ACTN2, ADGRF5, ALDH1A1, ANXA5, AP1M1, APLNR, ARHGAP1, ARHGAP26, ARHGEF19, BAG3, BAIAP2, BCL2L1, BHLHE40, BMP6, CCN2, CDK2, CDK4, CDK7, CDKN1A, CEBPB, CEBPG, CES1, COL1A1, COL28A1, COL3A1, COL5A3, CREB1, CTLA4, CX3CL1, CXCR4, DHRS11, DIO2, DNAJA1, DNAJB14, DUSP10, DVL1, DYNC1LI1, EEF2K, EGR1, EIF3A, EIF3C, EIF3E, ELK3, EPHB3, ETS1, FADD, FGF1, FGF16, FGFR3, FLT1, FSCN1, FYN, FZD3, FZD4, GADD45A, GDF15, GJA1, GNB1, GNB4, GPS1, GSTP1, GUCY1A1, HDAC4, HEY1, HSPA8, HSPG2, IL2RA, INPP5B, ITGA1, ITGA11, ITGB5, KAT5, KCNH2, KDR, KEAP1, KIT, KLF9, MAPK10, MAPK12, MAX, MITF, MPRIP, MRAS, NCK2, NFIL3, NOCT, NOS2, NOS3, NR2F6, NR5A2, NRG4, OPN4, PAK4, PDGFD, PDGFRA, PDIA3, PIK3R1, PLCB3, PLCB4, POR, PPID, PPP1R3C, PPP2R5A, PRKCE, PTPA, PXYLP1, RASD2, RELA, RELB, RORC, RPS6KA5, RRAS2, RXRG, SLC2A4, THEM4, TIMP1, TSEN15, WEE1, XDH

Column: NIHMS1870531-supplement-10.xlsx-Aged_IPA_Output-Unnamed_7
Caption: housekeeping genes, including Gapdh and Rplp0, were significantly more variable with age across tissues (**Table S8**)
Genes (115): ACTN2, ADAM19, ADGRL4, ALDH1A1, AP1M1, ARHGEF19, BAIAP2, BCL2L1, CDK4, CDK7, CDKN1A, CEBPB, CES1, CHST15, CIART, CLDN12, CLOCK, CMPK2, COL15A1, COL1A1, COL28A1, COL3A1, CREB1, CX3CR1, CXCR4, DHRS3, DNAJA1, DNAJB1, DNAJC25, DUSP18, EGR1, EIF3C, EIF3E, ELAVL1, EPHA2, ETS1, FAAP100, FADD, FGF1, FGF16, FGFR3, FLT1, FYN, FZD3, FZD4, GADD45A, GJA1, GJC1, GNB1, GNB4, GTF2B, GUCY1A1, HDAC4, HDAC8, HSPA8, IL15RA, ITGA1, ITGA11, ITGA6, JUNB, KCNH2, KDR, KEAP1, LDLR, LRRC8B, MAGI1, MAP3K6, MAPK10, MAPK12, MECP2, MED12, MITF, MPRIP, MRAS, NCK2, NOCT, NOS2, NOS3, NR5A2, NRP1, PDGFD, PDGFRA, PDIA3, PIK3R1, PIM1, PLCB3, PLCB4, PLCD1, PPP1R14C, PPP2R5A, PPT1, PRKCE, PTPA, RASD2, RELA, RELB, RHOBTB1, RORC, RPS6KA5, RRAS2, SF3B1, SLC2A4, SLC4A2, TAB1, TCF3, THBD, TIMP3, TNFRSF12A, UBE2B, UCP2, UNC5B, VPS37B, VPS37C, ZFP36L1, ZNF346

Column: NIHMS1870531-supplement-10.xlsx-Aged_IPA_Output-Unnamed_8
Caption: housekeeping genes, including Gapdh and Rplp0, were significantly more variable with age across tissues (**Table S8**)
Genes (123): ADAM22, ADORA1, ARHGAP1, ARHGAP26, ARID2, BMP6, CDC42EP3, CDH19, CDK7, CDKN1A, CEBPB, CHST15, CIRBP, COL1A1, COL3A1, COL4A1, COL5A3, COQ8A, CREB1, CTSK, CX3CL1, CXADR, DNAJB1, DNAJB14, DNAJC9, DUSP7, DVL1, EEF2K, EIF3E, ELAVL1, EPHB3, ETS1, FAAP100, FGF1, FGF16, FGFR3, FLT1, FMO1, FSCN1, FYN, FZD3, FZD4, GABRA3, GADD45A, GJA1, GNB1, GNB4, GSTA3, GSTP1, GTF2B, GUCY1A1, HDAC4, HDAC8, HRH2, HSPA8, IL15RA, IL2RA, INPP5B, ITGA1, ITGA11, ITGA6, ITGB5, JAM3, KCNH2, KDR, KEAP1, KPNA2, LAMA3, LAMA4, LRRC8E, MAP3K6, MAPK10, MAPK12, MGAT5, MPRIP, MRAS, NDEL1, NECTIN2, NLK, NOS2, NOS3, NRG4, NRP1, NUDT4, PAK4, PDGFD, PDGFRA, PDIA3, PDXK, PIK3R1, PIM1, PLCB3, PLCB4, PLCD1, POLA2, PPP1R14C, PPP1R3C, PPP2R5A, PRKAB1, PRKCE, PRPF31, PTPA, PYGO1, RASD2, RELA, RELB, RHOC, RPS6KA5, RRAS2, SERPINE1, SLC27A1, SLC46A1, TAB1, TCF3, TGFBR3, TIMP4, TNFRSF25, U2AF2, VPS37C, VTN, WEE1, WNT5B, XDH

Column: NIHMS1870531-supplement-10.xlsx-Aged_IPA_Output-Unnamed_9
Caption: housekeeping genes, including Gapdh and Rplp0, were significantly more variable with age across tissues (**Table S8**)
Genes (108): ADAMTS12, AP1M1, APLNR, CDC42EP4, CDK14, CDK7, CLDN12, CLOCK, COL28A1, COL4A1, COL4A2, CREB1, CXCR4, DDIT4, DNA2, DNAJB14, DNAJC9, DVL1, ELAVL1, ELK3, FGF1, FGF16, FGFR3, FLT1, FMO2, FYN, FZD3, FZD4, GADD45A, GJA1, GLUL, GNB1, GNB4, GSTA3, GSTP1, GUCY1A1, HDAC4, HDAC8, HNRNPD, HRH2, HSPA8, HSPD1, IL2RA, INPP5B, ITGA1, ITGA11, ITGA6, ITGB5, ITGB6, JAM3, JARID2, KAT5, KDR, LAMB3, LPAR4, MAP3K6, MAPK10, MAPK12, MAX, MMP14, MPRIP, MRAS, MYCN, MYH14, NCK2, NECTIN2, NFIL3, NOS2, NOS3, NR5A2, NRP2, P2RY2, PAK4, PALD1, PDE7A, PDGFRA, PDIA3, PIK3R1, PIM1, PLCB3, PLCB4, PLCD1, POLE, PPP1R14C, PPP1R3C, PPP2R5A, PRKAB1, PRKCE, PTPA, RASD2, RELA, RELB, RHOBTB1, RHOJ, RORC, RPS6KA5, RRAS2, RXRG, SERPINE1, SMARCA2, SRD5A3, STEAP3, SYNJ2, TAB1, TCF3, TJP2, TNFRSF25, WNT5B

Column: NIHMS1870531-supplement-10.xlsx-Aged_IPA_Output-Unnamed_10
Caption: housekeeping genes, including Gapdh and Rplp0, were significantly more variable with age across tissues (**Table S8**)
Genes (86): ADAMTS15, APLNR, ARHGEF19, AVPR1A, CDH19, CDK17, COL3A1, COL4A2, COL5A1, CREB1, CXCR4, DHRS3, DNAJC9, DVL1, ETS1, FADD, FGFR3, FKBP5, FYN, FZD3, FZD4, GNB1, GNB4, GSTA3, GSTP1, GUCY1A1, HDAC4, HDAC8, HSPA8, HSPD1, IL2RA, ITGA1, ITGA11, ITGA6, ITGB5, ITGB6, KDR, LPAR4, MAP3K6, MAPK10, MAPK12, MAX, MED12, MMP14, MRAS, MYCN, MYH14, NECTIN2, NMRK2, NOS2, NOS3, NPY1R, NRG4, PAK4, PDE9A, PDGFD, PDIA3, PIK3R1, PLCB3, PLCB4, PLCD1, POLA2, PPP1R14C, PPP1R3C, PPP2R5A, PRKAB1, PRKCE, RAB34, RARB, RASD2, RCAN1, RELA, RELB, RHOC, RND1, RPS6KA5, RRAS2, SEMA3B, SLC2A4, SREBF2, TFRC, TGFBR3, THEM4, VASP, VTN, WNT5B

Column: NIHMS1870531-supplement-10.xlsx-Aged_IPA_Output-Unnamed_11
Caption: housekeeping genes, including Gapdh and Rplp0, were significantly more variable with age across tissues (**Table S8**)
Genes (79): ADAMTS2, AVPR1A, BMP6, CDK2, COL4A1, COL5A1, COL5A3, CREB1, CRY1, EPHX1, FGFR3, FLT1, FZD3, FZD4, GADD45A, GJA1, GNB1, GNB4, GSTP1, GUCY1A1, HDAC4, HDAC8, HSPA8, HSPH1, ITGA1, ITGA11, ITGA6, ITGB5, ITGB6, JAM3, KIT, MAPK10, MAPK12, MCF2L, MMP14, MPRIP, MRAS, NCK2, NFIC, NOS2, NOS3, NPC1, NRG4, PAK4, PDE7A, PDGFRA, PDIA3, PIK3R1, PIP5K1B, PLCB3, PLCB4, PLCD1, POLE, PPP1R14C, PPP1R16B, PPP1R3C, PPP2R5A, PRKAB1, PRKCE, PTPA, RALGDS, RASD2, RASGRP3, RELA, RELB, RHOBTB1, RHOJ, RPS6KA5, RRAS2, SLC1A5, SLC2A4, SLC8A2, SNW1, TCF3, TGFBR3, THBD, THBS1, THRA, TNFRSF12A

Column: NIHMS1870531-supplement-10.xlsx-Aged_IPA_Output-Unnamed_12
Caption: housekeeping genes, including Gapdh and Rplp0, were significantly more variable with age across tissues (**Table S8**)
Genes (79): ADAMTS4, BMP6, CDK4, COL4A2, COL5A3, COL6A1, CREB1, CRHR2, CRY2, FKBP5, FZD3, FZD4, GNB4, GTF2B, GUCY1A1, HDAC4, HDAC8, HSPA8, INSIG1, ITGA11, ITGA6, ITGB5, ITGB6, JAM3, LDLR, MAP1B, MAPK10, MAPK12, MICAL1, MMP14, MPRIP, MRAS, MYH14, NECTIN2, NLK, NOS2, NOS3, NRP2, NUP37, OGG1, PAK4, PDE9A, PDGFD, PDGFRA, PDIA3, PIK3R1, PLCB3, PLCB4, PLCD1, PPP1R14C, PPP1R3C, PPP2R5A, PRDM1, PRKAB1, PRKCE, PTPA, RAPSN, RARB, RASD2, RBM38, RELA, RELB, RGS16, RHOC, RND1, RRAS2, S1PR3, SERPINE1, SLC2A4, SPHK2, SQSTM1, TAB1, TBXA2R, TCF3, TEK, TIMP1, UBE2B, UCP2, WNT5B

Column: NIHMS1870531-supplement-10.xlsx-Aged_IPA_Output-Unnamed_13
Caption: housekeeping genes, including Gapdh and Rplp0, were significantly more variable with age across tissues (**Table S8**)
Genes (70): ADAMTS5, CDK2, CDK7, COL5A1, COL6A1, COL6A2, CRHR2, CX3CR1, DBP, FMO1, FZD4, HDAC4, HDAC8, ITGA1, ITGA6, ITGB5, ITGB6, KDR, MAP3K6, MAPK12, MMP14, MPRIP, MRAS, MYO1E, NACA, NCK2, NECTIN2, NOS2, NOS3, NR5A2, NUP62, OS9, PAK4, PDGFD, PDGFRA, PDIA3, PFKFB3, PIK3R1, PIP5K1B, PLCB3, PLCB4, PLCD1, PPP1R14C, PPP1R16B, PPP2R5A, PRKAB1, PRKCE, PTPA, RASD2, RELA, RELB, RHOBTB1, RHOJ, RPS6KA5, RRAS2, RXRG, S1PR3, SEMA7A, SESN1, SFRP2, SLC27A1, SLC4A2, SPHK2, SREBF2, SYNJ2, TAB1, TCF3, TIMP3, USP13, WEE1

Column: NIHMS1870531-supplement-10.xlsx-Aged_IPA_Output-Unnamed_14
Caption: housekeeping genes, including Gapdh and Rplp0, were significantly more variable with age across tissues (**Table S8**)
Genes (74): BAIAP2, CDK4, CDKN1A, COL5A3, COL6A2, COL6A3, CX3CR1, FYN, GSTA3, HDAC4, HDAC8, HSPA8, ITGA1, ITGA11, ITGB5, ITGB6, JAM3, KDR, KEAP1, KIT, MAPK10, MMP14, MRAS, MYH14, MYO6, NCK2, NOCT, NOS3, NR2F2, NRP1, PAK4, PCGF1, PDE7A, PDGFD, PDGFRA, PIK3R1, PIP5K1B, PLCB3, PLCB4, PLCD1, PPID, PPP1R16B, PPP1R3C, PPP2R5A, PRKAB1, PRKCE, PTPA, RALGDS, RASD2, RCAN1, RELA, RELB, RGS16, RHOC, RND1, RPS6KA5, RRAS2, S1PR3, SERPINE1, SLC1A5, SLC27A1, SLC2A4, SLCO3A1, SOX12, SREBF2, STEAP3, TBXA2R, TCF3, TGFB1I1, THRA, TIMP4, TRIP10, USP2, WNT5B

Column: NIHMS1870531-supplement-10.xlsx-Aged_IPA_Output-Unnamed_15
Caption: housekeeping genes, including Gapdh and Rplp0, were significantly more variable with age across tissues (**Table S8**)
Genes (71): BMP6, COL6A1, COL6A3, CREB1, DVL1, FGFR3, FYN, FZD3, GNB1, GSTP1, IL15RA, ITGA1, ITGA11, ITGA6, ITGB6, KEAP1, MAGI1, MAP3K6, MAPK10, MAPK12, MPRIP, MRAS, MYCN, NCK2, NOS2, NOS3, NR1D1, NR2F6, NRP2, PDE9A, PDGFD, PDIA3, PFKFB1, PIK3R1, PIM1, PIP5K1B, PLCB3, PLCB4, PLCD1, PPP1R14C, PPP1R3C, PPP2R5A, PRKCE, PXYLP1, RARB, RASD2, RELA, RELB, RGS5, RHOBTB1, RHOC, RHOJ, RORC, RPS6KA5, RRAS2, RXRG, RYK, S1PR3, SAFB, SLC2A4, SLC8A2, SOX17, SQSTM1, STRADA, SYNJ2, TAB1, TBXA2R, TFRC, TJP2, USP5, VTN

Column: NIHMS1870531-supplement-10.xlsx-Aged_IPA_Output-Unnamed_16
Caption: housekeeping genes, including Gapdh and Rplp0, were significantly more variable with age across tissues (**Table S8**)
Genes (51): COL6A2, CRHR2, CXCR4, FADD, FGF1, FLT1, FZD4, GNB4, IL2RA, ITGA11, ITGA6, ITGB5, LAMA3, MAP3K6, MAPK12, MCRS1, MRAS, NOS3, NR2F2, PAK4, PDGFRA, PDIA3, PFKFB2, PIK3R1, PLCB4, PLCD1, PPP1R16B, PPP2R5A, PRKCE, PTPA, PYGO1, RASD2, RELA, RELB, RHOBTB1, RHOC, RND1, RPS6KA5, RRAS2, SERPINE1, SMARCA2, SNW1, SOX4, STK38, STYXL2, TCF3, TEK, TGFBR3, TJP2, USP54, WIPI1

Column: NIHMS1870531-supplement-10.xlsx-Aged_IPA_Output-Unnamed_17
Caption: housekeeping genes, including Gapdh and Rplp0, were significantly more variable with age across tissues (**Table S8**)
Genes (54): COL6A3, CX3CR1, EPHA2, FLT1, FYN, FZD3, GNB1, GUCY1A1, HACD3, HRH2, ITGA1, ITGA6, ITGB5, ITGB6, LAMA3, LAMA4, MAPK10, MRAS, MYH14, NCK2, PDIA3, PER2, PFKFB3, PIK3R1, PLCB3, PLCD1, PNRC1, PPP1R3C, PPP2R5A, PRKAB1, PTPA, PXYLP1, RALGDS, RASD2, RELA, RELB, RHOBTB1, RHOC, RHOJ, RRAS2, S1PR3, SERPINE1, SFRP2, SNW1, SYNJ2, TAB1, TCF3, TFRC, TGFBR3, THBS1, TIMP1, VAPA, WEE1, WNT5B

Column: NIHMS1870531-supplement-10.xlsx-Aged_IPA_Output-Unnamed_18
Caption: housekeeping genes, including Gapdh and Rplp0, were significantly more variable with age across tissues (**Table S8**)
Genes (49): EGR1, EPHB3, FZD3, FZD4, GNB4, HERPUD1, ITGA1, ITGA11, ITGB5, ITGB6, KDR, LAMB3, MAPK10, MAPK12, MPRIP, MRAS, NOS2, PAK4, PDGFRA, PIK3R1, PLCB3, PLCB4, PLXND1, PPP1R14C, PPP2R5A, PRKCE, PTPA, PXYLP1, RASD2, RELA, RELB, RHOBTB1, RHOC, RHOJ, RND1, RRAS2, RRP9, SLC27A1, SLC2A4, STYXL2, SYNJ2, TAB1, TCF3, TGFBR3, THBS1, TIMP3, TJP2, VASP, WNT5B

Column: NIHMS1870531-supplement-10.xlsx-Aged_IPA_Output-Unnamed_19
Caption: housekeeping genes, including Gapdh and Rplp0, were significantly more variable with age across tissues (**Table S8**)
Genes (44): EPHB3, FYN, FZD4, GNB1, GUCY1A1, HLF, ITGA11, ITGA6, ITGB6, JUNB, KDR, MAPK10, MAPK12, MRAS, MYH14, NCK2, PDGFD, PIK3R1, PIP5K1B, PLCB4, PLCD1, PPAT, PPP1R3C, PRKAB1, PTPA, RARB, RASD2, RELA, RELB, RHOC, RHOJ, RND1, RORC, RPS6KA5, RRAS2, SLC2A4, STYXL2, TAB1, TCF3, TGFBR3, THBS1, TIMP4, UCP2, WNT5B

Column: NIHMS1870531-supplement-10.xlsx-Aged_IPA_Output-Unnamed_20
Caption: housekeeping genes, including Gapdh and Rplp0, were significantly more variable with age across tissues (**Table S8**)
Genes (37): FGFR3, FZD3, GNB1, GNB4, HRH2, ITGA6, ITGB5, KEAP1, KLF9, MAPK12, MRAS, NECTIN2, NOS2, PAK4, PDGFD, PIK3R1, PLCB3, PLCD1, PPM1G, PPP1R14C, PPP2R5A, PRKAB1, PRKCE, PXYLP1, RASD2, RCAN1, RELA, RELB, RHOBTB1, RHOJ, RND1, RRAS2, SEMA6C, TCF3, VASP, WNT5B, ZBTB14

Column: NIHMS1870531-supplement-10.xlsx-Aged_IPA_Output-Unnamed_21
Caption: housekeeping genes, including Gapdh and Rplp0, were significantly more variable with age across tissues (**Table S8**)
Genes (35): FZD3, FZD4, GNB4, GTF2B, ITGB5, ITGB6, KCNH2, MAPK10, MRAS, NFIL3, NOS2, NOS3, PAK4, PDGFD, PDGFRA, PIP5K1B, PLCB4, PPP1R3C, PPP2R5A, PRKAB1, PRKCE, PTGFR, RASD2, RELA, RELB, RHOBTB1, RHOC, RND1, RRAS2, RXRG, S1PR3, SERPINE1, STYXL2, TCF3, TEK

Column: NIHMS1870531-supplement-10.xlsx-Aged_IPA_Output-Unnamed_22
Caption: housekeeping genes, including Gapdh and Rplp0, were significantly more variable with age across tissues (**Table S8**)
Genes (30): FZD4, GNB1, GUCY1A1, HRH2, ITGB6, LPAR4, MAP3K6, MAPK12, NOS3, NR1D1, PDGFD, PFKFB1, PIK3R1, PLCD1, PRKAB1, PRKCE, PTPA, RASD2, RELA, RELB, RHOC, RHOJ, RRAS2, RXRG, RYK, SLC8A2, SQSTM1, SYNJ2, VASP, WNT5B

Column: NIHMS1870531-supplement-10.xlsx-Aged_IPA_Output-Unnamed_23
Caption: housekeeping genes, including Gapdh and Rplp0, were significantly more variable with age across tissues (**Table S8**)
Genes (26): GNB4, HDAC4, HRH2, ITGB6, LPAR4, MAP3K6, MAPK10, MRAS, NR1D2, PIK3R1, PIP5K1B, PRKCE, PTPA, PTPRE, RASD2, RELA, RELB, RHOBTB1, RHOJ, RND1, RRAS2, SMARCA2, TAB1, TCF3, TEK, TGFBR3

Column: NIHMS1870531-supplement-10.xlsx-Aged_IPA_Output-Unnamed_24
Caption: housekeeping genes, including Gapdh and Rplp0, were significantly more variable with age across tissues (**Table S8**)
Genes (27): HDAC8, ITGA1, JARID2, KDR, MAPK10, MAPK12, MRAS, OPN4, PDGFD, PRKAB1, PTPRK, RALGDS, RASD2, RELA, RELB, RHOC, RND1, RPS6KA5, RRAS2, RYK, S1PR3, SERPINE1, SLC2A4, SNW1, SYNJ2, WNT5B, ZFP36L1

Column: NIHMS1870531-supplement-10.xlsx-Aged_IPA_Output-Unnamed_25
Caption: housekeeping genes, including Gapdh and Rplp0, were significantly more variable with age across tissues (**Table S8**)
Genes (23): ITGA1, ITGA11, LPAR4, MAPK10, MAPK12, MRAS, NPY1R, PDGFRA, PDIA3, RARB, RASD2, RELA, RELB, RHOJ, RPS6KA5, RRAS2, SFRP2, SMARCA2, TCF3, TGFBR3, THEM4, TIMP1, ZBTB16

Column: NIHMS1870531-supplement-10.xlsx-Aged_IPA_Output-Unnamed_26
Caption: housekeeping genes, including Gapdh and Rplp0, were significantly more variable with age across tissues (**Table S8**)
Genes (22): ITGA11, ITGA6, MAPK12, MRAS, MYH14, P2RY2, PDE7A, PER1, PIK3R1, RASD2, RELA, RELB, RHOBTB1, RND1, RRAS2, SQSTM1, STRADA, TCF3, TGFB1I1, TIMP3, TJP2, TSPAN2

Column: NIHMS1870531-supplement-10.xlsx-Aged_IPA_Output-Unnamed_27
Caption: housekeeping genes, including Gapdh and Rplp0, were significantly more variable with age across tissues (**Table S8**)
Genes (16): ITGA6, ITGB5, MMP14, NPY1R, PDE9A, PER2, PIK3R1, PRKCE, RELA, RELB, RHOC, SNW1, TCF3, TNFRSF25, TSPAN4, WNT5B

Column: NIHMS1870531-supplement-10.xlsx-Aged_IPA_Output-Unnamed_28
Caption: housekeeping genes, including Gapdh and Rplp0, were significantly more variable with age across tissues (**Table S8**)
Genes (13): ITGB5, ITGB6, MRAS, P2RY2, PDIA3, PER3, PLCB3, RASD2, RHOBTB1, RHOJ, RPS6KA5, TNS2, VASP

Column: NIHMS1870531-supplement-10.xlsx-Aged_IPA_Output-Unnamed_29
Caption: housekeeping genes, including Gapdh and Rplp0, were significantly more variable with age across tissues (**Table S8**)
Genes (13): ITGB6, MICAL1, PAK4, PDGFD, PDGFRA, PIK3R1, PLCB3, PLCB4, RELA, RHOC, RND1, RRAS2, VASP

Column: NIHMS1870531-supplement-10.xlsx-Aged_IPA_Output-Unnamed_30
Caption: housekeeping genes, including Gapdh and Rplp0, were significantly more variable with age across tissues (**Table S8**)
Genes (12): MAPK10, MMP14, PDE7A, PDGFRA, PDIA3, PIK3R1, PLCB3, PLCB4, PPP1R14C, RELB, RHOJ, RXRG

Column: NIHMS1870531-supplement-10.xlsx-Aged_IPA_Output-Unnamed_31
Caption: housekeeping genes, including Gapdh and Rplp0, were significantly more variable with age across tissues (**Table S8**)
Genes (11): MAPK12, MRAS, PDE9A, PIK3R1, PIP5K1B, PLCB4, PLCD1, PPP1R3C, RHOBTB1, RND1, SERPINE1

Column: NIHMS1870531-supplement-10.xlsx-Aged_IPA_Output-Unnamed_32
Caption: housekeeping genes, including Gapdh and Rplp0, were significantly more variable with age across tissues (**Table S8**)
Genes (12): MAX, NCK2, PIK3R1, PLCB3, PLCD1, PPP2R5A, PRKAB1, PRKCE, RASD2, RHOC, RRAS2, SMARCA2

Column: NIHMS1870531-supplement-10.xlsx-Aged_IPA_Output-Unnamed_33
Caption: housekeeping genes, including Gapdh and Rplp0, were significantly more variable with age across tissues (**Table S8**)
Genes (9): MRAS, NRP1, PLCB3, PLCB4, PRKCE, PTGFR, RELA, RHOJ, TAB1

Column: NIHMS1870531-supplement-10.xlsx-Aged_IPA_Output-Unnamed_34
Caption: housekeeping genes, including Gapdh and Rplp0, were significantly more variable with age across tissues (**Table S8**)
Genes (9): NLK, NRP2, PLCB4, PLCD1, PTGFR, RASD2, RELB, RND1, TSC22D3

Column: NIHMS1870531-supplement-10.xlsx-Aged_IPA_Output-Unnamed_35
Caption: housekeeping genes, including Gapdh and Rplp0, were significantly more variable with age across tissues (**Table S8**)
Genes (8): NTN4, PAK4, PRKCE, PTPA, RCAN1, RORC, RPS6KA5, RRAS2

Column: NIHMS1870531-supplement-10.xlsx-Aged_IPA_Output-Unnamed_36
Caption: housekeeping genes, including Gapdh and Rplp0, were significantly more variable with age across tissues (**Table S8**)
Genes (9): NTNG2, PIK3R1, PTGFR, RASD2, RELA, RPS6KA5, RRAS2, S1PR3, SERPINE1

Column: NIHMS1870531-supplement-10.xlsx-Aged_IPA_Output-Unnamed_37
Caption: housekeeping genes, including Gapdh and Rplp0, were significantly more variable with age across tissues (**Table S8**)
Genes (8): PAK4, PLCB3, RASD2, RELB, RRAS2, SERPINE1, SPHK2, TCF3

Column: NIHMS1870531-supplement-10.xlsx-Aged_IPA_Output-Unnamed_38
Caption: housekeeping genes, including Gapdh and Rplp0, were significantly more variable with age across tissues (**Table S8**)
Genes (9): PDGFD, PLCB4, RELA, RPS6KA5, RRAS2, S1PR3, STK38, TBXA2R, TFRC

Column: NIHMS1870531-supplement-10.xlsx-Aged_IPA_Output-Unnamed_39
Caption: housekeeping genes, including Gapdh and Rplp0, were significantly more variable with age across tissues (**Table S8**)
Genes (9): PDIA3, PRKCE, RELB, RRAS2, S1PR3, TBXA2R, TCF3, TGFBR3, VTN

Column: NIHMS1870531-supplement-10.xlsx-Aged_IPA_Output-Unnamed_40
Caption: housekeeping genes, including Gapdh and Rplp0, were significantly more variable with age across tissues (**Table S8**)
Genes (6): PIK3R1, RALGDS, RGS16, TBXA2R, TGFBR3, TIMP1

Column: NIHMS1870531-supplement-10.xlsx-Aged_IPA_Output-Unnamed_41
Caption: housekeeping genes, including Gapdh and Rplp0, were significantly more variable with age across tissues (**Table S8**)
Genes (6): PLCB3, RASD2, RRAS2, TGFBR3, THBS1, WNT5B

Column: NIHMS1870531-supplement-10.xlsx-Old_IPA_Output-Unnamed_4
Caption: housekeeping genes, including Gapdh and Rplp0, were significantly more variable with age across tissues (**Table S8**)
Genes (130): ACADM, ACTR3, ACVRL1, ADAM12, ADAMTS4, ADD3, ADGRB2, ADK, ADORA2A, AGTR1, ALDH18A1, ALDH1A1, AMD1, AQP1, ARHGEF19, ASAP1, ASPH, ASXL2, ATF4, BCL2, BLVRB, BMAL1, BMP6, BRF2, CAMK1, CASK, CCN2, CD55, CDC25A, CDC25B, CDC34, CDH20, CDK6, CDKN1A, CEBPB, CENPT, CES1, CHPF2, CHPT1, CKB, CLDN12, CLOCK, CLTB, COL3A1, COL6A3, COX10, CPOX, CSNK2A1, CSTF3, CYP26B1, CYP2U1, DARS1, DDIT4, DDX3X, DGAT2, DHRS3, DNAJA1, DOHH, E2F5, EGFR, EIF3F, EIF4EBP1, ETS2, EXTL2, F3, FADD, FARP1, FEN1, FZD6, GCK, GCLC, GGT7, GLUL, GNAI2, GNB5, GNPDA1, GPX3, GSTA3, HIF1A, HLA-A, HSD17B7, HSP90AB1, HTR2A, INSR, ITGA11, ITGAV, ITPK1, JUN, KDR, KPNA2, LCLAT1, LDLR, MAP2K2, MMUT, MPRIP, MTHFD1L, NAMPT, NAXD, NGF, NKX2-5, NLRP10, NMRK2, NT5M, ORAI2, OXSM, PAPSS1, PARN, PDE1B, PIKFYVE, PMM1, PPAT, PPCDC, PPP2R3A, PRKAR1A, PRKCA, PSMA8, RELB, RHOBTB1, SAP30, SARS1, SAT2, SELENOT, SLC27A3, SMAD2, SNTA1, SOD3, SYNCRIP, TAF4B, TLR3, TUBA8

Column: NIHMS1870531-supplement-10.xlsx-Old_IPA_Output-Unnamed_5
Caption: housekeeping genes, including Gapdh and Rplp0, were significantly more variable with age across tissues (**Table S8**)
Genes (124): ADAM12, ADAMTS4, ADGRB2, ADGRD1, ADORA2A, AGTR1, ALDH1A1, AQP4, ARHGAP24, ARHGEF19, ASAP1, ATF4, ATG9B, BCL2, BHLHE40, BMAL1, BMP6, CAMK1, CBLL1, CCN2, CDC25A, CDC25B, CDC34, CDC37, CDK6, CDKN1A, CEBPB, CLCN3, CLDN12, CLTB, COL3A1, COL4A1, COL5A3, COX10, CSNK2A1, CX3CL1, CYP2U1, DHRS3, DNAJA1, DOHH, DTX4, E2F5, E2F7, EGFR, EIF3F, EIF4EBP1, ELK3, ENOX1, ENTPD5, EXOC6, FADD, FGF16, FMO2, FZD6, GABPA, GCK, GGT7, GJA1, GLUL, GNAI2, GNB5, GNG12, GNPDA1, GPX3, GSTA3, GTF3C5, HIF1A, HLA-A, HNRNPK, HSD17B7, HSP90AB1, HTRA3, IDH1, INHBB, INSR, ITGA11, ITGAV, JARID2, JMJD6, JUN, KDR, LCLAT1, MAP2K2, MAP3K6, MBOAT1, MBTPS2, MMP14, MPRIP, NGF, NMB, NOL3, NR3C2, NT5M, PARP16, PDE1B, PDE3A, PDE6D, PIKFYVE, PIM1, PIP5K1B, PLAT, PMS2, PPP2R3A, PRKAR1A, PRKCA, PRKCE, PSMC6, RELB, RHOBTB1, RHOU, RORC, RPS6KA5, SARS1, SAT2, SELENOT, SEPSECS, SLC27A3, SMAD2, SNTB1, TAF9B, TIMP3, TLR3, TNPO1, TUBB2A

Column: NIHMS1870531-supplement-10.xlsx-Old_IPA_Output-Unnamed_6
Caption: housekeeping genes, including Gapdh and Rplp0, were significantly more variable with age across tissues (**Table S8**)
Genes (97): ADAM19, ADGRD1, ADORA2A, ANKH, ATF4, BCL2, BHLHE40, BMP6, CAMK1, CCN2, CDC25A, CDH20, CDK6, CDKN1A, CEBPB, CES1, CLOCK, CLTB, COL3A1, COL4A1, COL4A2, COL5A3, COX10, CSNK2A1, CSTF3, CYP2U1, DHRS3, DSC2, DUSP28, E2F5, E2F7, EGFR, EIF3F, EIF4EBP1, EIF4G3, ELK3, ETS2, F3, FADD, FGF16, FGF18, FZD6, GCLC, GJA1, GNAI2, GNB5, GNG12, GSTA3, HDAC4, HIF1A, HLA-A, HSD17B7, HSP90AB1, HSPA12A, HSPB1, IGFBP4, INSR, ITGA11, ITGAV, JARID2, JUN, KDR, LDLR, MAGI1, MAML3, MAP2K2, MAP3K6, MAX, MBOAT1, NDEL1, NDUFS1, NFIL3, NGF, NUDT12, PARP16, PDE3A, PDE6D, PDLIM7, PIKFYVE, PPP2R3A, PRKAR1A, PRKCA, PRKCE, PSMA8, RELB, RHOBTB1, RHOU, RORC, RPS6KA5, TGFBR3, TIMP3, TJP2, TLR3, TNFAIP3, TNFRSF12A, TUBA8, TUBB2B

Column: NIHMS1870531-supplement-10.xlsx-Old_IPA_Output-Unnamed_7
Caption: housekeeping genes, including Gapdh and Rplp0, were significantly more variable with age across tissues (**Table S8**)
Genes (94): ADAMTS12, ADORA2A, AGTR1, ATF4, BMP6, CAMK1, CCN2, CDC25B, CDKN1A, CEBPB, CES1, CIART, COL3A1, COL4A1, COL4A2, COL5A3, CX3CL1, DNAJA1, DSG2, E2F5, E2F7, EGFR, EIF4EBP1, EIF4G3, ELK3, ETS2, FGF16, FGF18, FMO2, FZD6, GABPA, GNAI2, GNB5, GNG12, GSTA3, HDAC4, HIF1A, HLA-A, HNRNPK, HSP90AB1, HSPA13, HSPB1, HSPB2, HTR2A, INSR, ITGA11, ITGAV, ITPK1, JUN, KDR, LILRB4, LIMS1, LRRK2, MAP2K2, MAP3K6, MMP14, MPRIP, NFIL3, NGF, NKX2-5, NUMB, PDE1B, PIM1, PIP5K1B, PLAT, PMS2, PPP2R3A, PRKAR1A, PRKCA, PRKCE, PRSS23, PSMA8, PSMC6, PTPRN, PYGO1, RELB, RHOBTB1, RHOU, RORC, RPS6KA5, SIKE1, SMAD2, SMARCA2, TGFBR3, THRA, TIMP3, TLR3, TNFAIP3, TRPM7, TUBB2A, TUBB4B, UBC, WEE1, YWHAB

Column: NIHMS1870531-supplement-10.xlsx-Old_IPA_Output-Unnamed_8
Caption: housekeeping genes, including Gapdh and Rplp0, were significantly more variable with age across tissues (**Table S8**)
Genes (84): ADAMTS14, AGTR1, ARHGEF19, ATF4, CDC25A, CDK6, CEBPB, CLOCK, COL4A1, COL4A2, COL5A3, COL6A1, DUSP18, E2F5, E2F7, EGFR, EIF4EBP1, EPHX1, ETS2, FARP1, FGF18, FMO2, FZD6, GCK, GJA1, GLUL, GNAI2, GNB5, GNG12, GSTA3, HDAC4, HIF1A, HSP90AB1, HSPA12A, HSPB1, HSPB2, HTR2A, IL16, INSR, ITGA11, ITGAV, JUN, KDR, LIMS1, MAP2K2, MAP3K6, MAX, MMP14, MPRIP, NDUFS1, NGF, NKX2-5, NLRP10, NUDT12, ORAI2, PARP16, PCBP1, PDE1B, PDE3A, PIKFYVE, PPP2R3A, PRKAR1A, PRKCA, PRKCE, PSMC6, RELB, RHOU, RPS6KA5, SAT2, SCO2, SMAD2, SMARCA2, SMARCD3, TGFBR3, THRA, TLR3, TNFRSF12A, TSPO, TUBA8, TUBB2B, UBC, UTRN, WEE1, YWHAB

Column: NIHMS1870531-supplement-10.xlsx-Old_IPA_Output-Unnamed_9
Caption: housekeeping genes, including Gapdh and Rplp0, were significantly more variable with age across tissues (**Table S8**)
Genes (70): ADAMTS4, ATF4, BMP6, CDC25B, CDKN1A, COL3A1, COL4A2, COL5A3, COL6A1, COL6A2, CRY1, DDIT4, E2F7, EGFR, FZD6, GCLC, GJA1, GNAI2, GNG12, HDAC4, HIF1A, HLA-A, HSP90AB1, HSPA13, HSPB1, HSPB2, INSR, ITGA11, ITGAV, JUN, KDR, KPNA2, LDLR, MAP2K2, MAP3K6, MAX, MBTPS2, MMP14, NGF, NOSIP, PARD6G, PDE3A, PDE6D, PIKFYVE, PIP5K1B, PLXND1, PPP2R3A, PRKAR1A, PRKCA, PRKCE, RALGDS, RAPGEF4, RCAN1, RELB, RHOBTB1, RORC, RPS6KA5, SMAD2, SMARCD3, SNW1, SOX12, TGFBR3, TLR3, TUBB2A, TUBB4B, TWIST1, UBC, UBE2M, XRN1, YWHAB
